Source: Rummagene, which extracts columns of genes from supplementary tables. Genes are given as human symbols even where the study used another organism, and not in the table's order.

Genes (7): FTO, MMP8, PON1, PPARG, RPTOR, SCAF4, TCF7L2
Column: cancers-17-00982.nxml-Table_7-Gene; cancers-17-00982.nxml-Table_9-Gene; cancers-17-00982.nxml-Table_10-Gene_Locus

Genes (14): ABCC8, DEAF1, DRD4, FTO, GNA13, KCNJ11, MMP8, NCR3LG1, PON1, PPARG, RPTOR, SCAF4, SCT, TCF7L2
Column: cancers-17-00982.nxml-Table_8-Gene

Paper: PMC11940701
